Source: Rummagene, which extracts columns of genes from supplementary tables. Genes are given as human symbols even where the study used another organism, and not in the table's order.

Genes (378): FER, TRAF3IP2, RAB27B, MINK1, TAL2, TRIM48, CEND1, ARL6IP6, PPT2, OR4C11, DDAH2, HUS1B, ADAMTS19, NR1H3, AGO1, FST, RCVRN, RTKN2, DEF8, LMX1B, OR5T2, MYBPC3, ANTXR1, SLC7A5, GAS7, NIPSNAP3B, AJM1, ZBTB43, PIDD1, PNPLA2, ANPEP, FAM163B, DYNC2LI1, OR8I2, PACSIN3, TFAP2D, NCDN, NCEH1, CAV1, UBIAD1, NDUFS4, CELF1, CREB3L1, F2, PPM1B, C17orf107, RHOC, SLC25A11, PAX9, LSM10, OR4C5, NEB, OR8H3, AURKAIP1, TSPAN10, INCA1, LTBP1, TBX4, TM4SF20, ZFP3, PPP2R3A, CRACR2B, VPS9D1, ALCAM, SLC60A2, OR5T1, RPLP2, MCPH1, FNBP4, FCN2, CA4, OR4C3, GLIS3, ZFPM1, NUDT7, DRC4, OR5T3, KCTD12, CLCA4, ADAMTS8, MADD, OR4A15, ABRA, SLC4A11, SOX14, EPS8L2, TMEM239, DHRS7C, COL5A1, ESPNL, ANGPT1, OR4B1, MOV10, HHEX, TECTA, PTPRJ, RORA, MYH3, PDE8A, MTCH2, NEURL1, TRIM64C, SLC30A10, SPI1, CDH11, COL6A1, CSTPP1, DGKG, WNT2B, C20orf141, AK3, PCCB, TRAPPC3, SLC52A1, C4orf36, MGST3, DDB2, OR8U1, GPR158, CPTP, OR4X1, ANGPT2, UCHL3, ERG, BRD3OS, OR8K1, MYH8, THY1, DDAH1, OR8K3, SEC14L1, TAGAP, ST6GALNAC6, ADAMTS18, IL20RB, PRSS23, MIPOL1, RUFY4, CYP26C1, TMEM212, AAGAB, MRPL20, HTRA3, IQCH, CEP55, OR8J1, SEMA3C, ZC3H18, FCN1, THBS4, FOXQ1, MAP7D1, LYN, CYP26A1, PKIA, TLCD5, OR5D14, CHID1, USP6, FOXA1, AKAP13, SCO1, FOXO1, SURF4, OR4C6, FAM229B, GLP2R, PREB, LRP4, NCK1, MESP2, SLC35G2, IRF7, OR8H2, INTS11, PLD2, POU2F3, FOXC1, PLEKHA7, DISP3, AFAP1, FANCA, MASP2, TADA2B, SMAD3, FBN2, ADAMTS17, TENT5A, FMNL2, SRM, OR5D13, MTX3, REV3L, SCIMP, ANGPTL2, FYN, CPXM1, CAMTA2, OR8J3, PSMB6, MOCS2, TALDO1, SYNJ2, TES, KBTBD7, COPS8, TIMP3, DGKZ, LCN12, ZNF469, TNS1, EXOC2, ETS2, ZNF276, NUP160, OR5J2, MET, CHRNE, AGPAT1, BCAS3, GBGT1, RASSF7, DPEP1, KIF1C, MPDZ, COL24A1, SH3TC1, ADAMTS6, KIF11, KBTBD4, MLPH, FAM180B, GCKR, ANGPTL7, TGFB2, OR5W2, BRD3, ABCA8, TRIM29, TBX2, EXOC6, MECOM, PRRX1, PUSL1, LMO7, EMID1, MXRA8, FBXO6, SPAG7, PNPT1, SLC39A13, NDUFS3, RTP2, ARRB2, CAV2, SLC12A2, TNFSF10, C1QTNF4, PLEKHH2, DAW1, ADAMTS2, ABLIM2, HMX1, MFF, ME3, ABCA6, WNT2, DERL2, OR4X2, MAMDC4, TTC6, RBKS, RRP15, GLTPD2, PDE7B, LCNL1, GATD1, ARHGEF12, PLD1, ARFGAP2, SLC25A15, OR8H1, VAT1L, TCF4, JAG1, MYMK, LYPLAL1, ENO3, PKHD1, PFN1, COL6A2, TSPAN4, ABCA1, CLIC3, MSL2, AGO3, GMDS, LMNTD2, RNF167, FUT7, MRPS31, TMCO1, AGBL2, TRIM51, RTP1, COL8A2, SPNS2, APLP2, TNIK, ETS1, PAXX, EFEMP1, MAP2K6, OR4C16, CPNE7, CHMP1A, TEKT2, BANP, ST7L, PSMC3, ZBTB34, ABO, ALDH9A1, PIP5KL1, LPP, SLC25A21, ARID5B, TBC1D4, NFIB, RSPO2, SLC2A6, SEPTIN9, ZBTB44, COL4A3, RAPSN, KPNA2, MYOF, CAPZA1, TNFRSF1B, TNRC6C, ABCA9, POLR2L, PRRT1, ZFP36L2, ABCA10, CYBA, AFF1, IFITM10, SLC25A22, RAB17, RHBDF2, OAF, PTGDS, TFEC, PDE6C, PPM1J, GARNL3, UCK2, ACP2, STAG1, COL6A3, TRMT44, ECT2, IRF4, RALGPS1, OR4C46, MNMIP1, ATAD3C, ADPRS, DVL1, ADAMTS15, PTPMT1, ABCA5, FNDC3B, FOLH1, GP1BA, NPLOC4, SCNN1D
Column: table_s20_bbaf546.xlsx-Table_S20-Unnamed_11

Genes (362): RAB27B, MSL2, ADAMTS19, LPP, COL6A3, APLP2, TMEM212, SPNS2, PPT2, RASSF7, NDUFS3, KCTD12, TRIM64C, MOV10, ABCA6, TFAP2D, SOX14, TRMT44, HMX1, MADD, MECOM, OR8K3, COL5A1, SLC7A5, ARL6IP6, LMNTD2, FYN, ABCA10, C20orf141, OR8J3, ARFGAP2, RRP15, GLP2R, CSTPP1, TNFRSF1B, BCAS3, OR4C6, TBC1D4, TMEM239, OR8H1, CPXM1, OR4X1, ANTXR1, SLC30A10, MTCH2, HTRA3, SLC25A15, ERG, CA4, FER, OR5D14, TMCO1, FOXC1, TTC6, FOLH1, ADAMTS17, C4orf36, ADAMTS6, TIMP3, SEC14L1, PIDD1, AGPAT1, JAG1, DVL1, AGO1, ADAMTS15, OR4A15, OR8J1, FOXQ1, ETS2, FAM229B, COL6A1, ZFPM1, RHOC, ZNF469, HHEX, OR5D13, TALDO1, TRIM48, ARID5B, MYOF, SPI1, KIF1C, ZNF276, AKAP13, ZBTB44, PLD1, C17orf107, TGFB2, ABCA9, CAMTA2, ST6GALNAC6, ADAMTS18, ESPNL, DEF8, GLTPD2, SLC12A2, RUFY4, SEPTIN9, IFITM10, FOXO1, USP6, SMAD3, MET, ARHGEF12, RNF167, EFEMP1, TNRC6C, MAP2K6, KPNA2, LMX1B, OR5W2, AFF1, ETS1, NCK1, GARNL3, LRP4, PREB, MIPOL1, LYN, ANGPT2, ATAD3C, TRAF3IP2, OR5T3, SLC25A22, GCKR, RTKN2, RPLP2, OR8I2, AFAP1, POU2F3, IRF4, MESP2, PKHD1, MCPH1, CEP55, DDB2, ABCA5, RORA, FMNL2, COL6A2, STAG1, SLC25A21, PPP2R3A, ZC3H18, LSM10, PACSIN3, MAMDC4, KBTBD7, TRAPPC3, COL24A1, CAPZA1, RALGPS1, SCO1, CYP26C1, LCN12, SURF4, ALDH9A1, OR8H3, TRIM51, PAXX, TNIK, MOCS2, OAF, UCK2, LYPLAL1, PRRX1, FBXO6, SH3TC1, FBN2, OR8K1, MLPH, PRSS23, BRD3OS, NCDN, AGBL2, LTBP1, CELF1, IRF7, TNS1, ME3, CEND1, FCN1, MFF, TRIM29, PRRT1, SCIMP, PSMC3, CHID1, PNPLA2, CREB3L1, COPS8, NUP160, SLC25A11, SLC4A11, F2, MXRA8, TFEC, OR4C16, KIF11, RAPSN, MAP7D1, ACP2, ZBTB34, POLR2L, TBX2, MYBPC3, NR1H3, CYBA, OR5T2, PAX9, TECTA, FUT7, ABO, TLCD5, PDE6C, VPS9D1, BANP, PFN1, NCEH1, PLEKHH2, REV3L, PTGDS, NEURL1, COL4A3, DAW1, ADAMTS2, GATD1, INCA1, MYH8, LMO7, MTX3, TES, DHRS7C, DYNC2LI1, INTS11, AK3, PPM1B, PIP5KL1, MINK1, COL8A2, BRD3, OR4C3, LCNL1, FAM163B, ABLIM2, EXOC2, CPTP, FAM180B, OR5T1, GBGT1, SYNJ2, PUSL1, SCNN1D, DERL2, CLIC3, ALCAM, CAV2, NUDT7, EXOC6, ENO3, FNBP4, IL20RB, GAS7, TSPAN10, SPAG7, ZBTB43, PDE8A, DDAH1, MYMK, CDH11, CAV1, NPLOC4, SLC2A6, GPR158, CRACR2B, ABCA8, UCHL3, TENT5A, AURKAIP1, NDUFS4, AGO3, TSPAN4, RSPO2, PTPMT1, ECT2, GP1BA, ARRB2, NFIB, OR5J2, ZFP36L2, FANCA, SLC35G2, ANGPT1, RAB17, TCF4, SLC60A2, OR4B1, IQCH, ZFP3, RTP2, THY1, PCCB, C1QTNF4, PNPT1, TAL2, ADAMTS8, CPNE7, RBKS, WNT2B, DDAH2, WNT2, SLC39A13, PPM1J, PLEKHA7, AAGAB, TNFSF10, ST7L, AJM1, DRC4, MPDZ, PTPRJ, ANPEP, OR4C5, FNDC3B, SLC52A1, GMDS, TEKT2, DGKZ, MRPL20, CHRNE, TAGAP, FCN2, SEMA3C, MNMIP1, RHBDF2, MGST3, HUS1B, ANGPTL2, PLD2, TBX4, EMID1, CHMP1A, FOXA1, NEB, PKIA, ADPRS, EPS8L2, TADA2B, CYP26A1, VAT1L, NIPSNAP3B, RCVRN, GLIS3, ABCA1, CLCA4, OR8H2, MRPS31, KBTBD4, MYH3, ABRA, PDE7B
Column: table_s21_bbaf546.xlsx-Table_S21-Unnamed_1

Genes (46): SEMA7A, DISP3, CIROZ, IFNA7, RCVRN, CCDC33, PML, LOXL1, C14orf39, MGST3, AFAP1, UBIAD1, FERMT2, GARNL3, ISLR2, ABCA1, SRM, STRA6, CD276, TBC1D21, CLK3, STOML1, CDKN2B, SIX6, ZBTB34, AGTRAP, GAS7, PLOD1, NIPSNAP3B, ATP1B1, ALDH9A1, CDKN2A, HTRA3, MVB12B, SIX1, ANGPTL7, GOLGA6A, LMX1B, ISLR, MTHFR, MYOC, INSYN1, PBX3, RXRG, LRRC52, TMCO1
Column: table_s22_bbaf546.xlsx-Table_S22-Unnamed_11

Genes (34): LOXL1, STOML1, ZBTB34, PML, SEMA7A, FERMT2, ABCA1, TMCO1, SIX6, INSYN1, TBC1D21, SIX1, MVB12B, ISLR2, ISLR, GAS7, CLK3, CDKN2A, C14orf39, GOLGA6A, RXRG, STRA6, MGST3, ATP1B1, ALDH9A1, CCDC33, GARNL3, NIPSNAP3B, CD276, PBX3, HTRA3, RCVRN, LMX1B, LRRC52
Column: table_s23_bbaf546.xlsx-Table_S23-Unnamed_1

Paper: PMC12527246
